Paper: PMC11990002
Gene lists read by software from the paper's tables and supplementary files (Rummagene). Names were converted to human gene symbols, whatever the organism studied; row order is not kept.

Column: ijms-26-03230.nxml-Table_1-Primers
Genes (5): MGAM, MMP9, GAPDH, DYSF, S100A12
